Gene lists read by software from the paper's tables and supplementary files (Rummagene). Names were converted to human gene symbols, whatever the organism studied; row order is not kept.

Genes (17): CCR3 CCR4 CCR5 CCR7 CCR8 CNR2 CXCR2 CXCR3 CXCR5 CXCR6 FGFR3 FGFR4 FLT4 NPY5R PTCHD1 PTCHD4 SLC32A1
Column: pi-2022-0343.pdf-3-Unnamed_0

Paper: PMC10307917
